Paper: PMC12589413 (part 1 of 3)
Gene lists read by software from the paper's tables and supplementary files (Rummagene). Names were converted to human gene symbols, whatever the organism studied; row order is not kept.

Column: 41598_2025_22584_MOESM2_ESM.xlsx-Supplementary_Table_S3-Unnamed_20
Genes (1669): A2M, AAAS, AADAC, AAK1, AAR2, ABCA13, ABCB5, ABCC4, ABL1, ABL2, ABLIM1, ABLIM3, ABRAXAS1, ACAP2, ACIN1, ACLY, ACSL6, ACSS2, ACTA1, ACTB, ACTL6A, ACTN1, ADAM17, ADCY6, ADCY7, ADD1, ADD3, ADGRE5, ADGRL2, ADNP, AFAP1, AFDN, AFF3, AFF4, AGFG1, AHDC1, AHNAK, AHNAK2, AJM1, AJUBA, AKAP11, AKAP12, AKAP13, AKAP17A, AKAP5, AKAP8, AKT1, ALAS2, ALB, ALDOA, ALG3, ALKBH5, ALPP, AMFR, AMPD2, ANK1, ANKIB1, ANKRD17, ANKS1A, ANLN, ANO6, ANPEP, ANTXR1, ANXA1, ANXA11, ANXA2, ANXA5, ANXA6, ANXA7, AP1S1, AP3B1, AP3D1, APBA1, APBB1IP, APIP, APLP2, APMAP, APOA1, APOE, ARAP1, ARAP3, ARF4, ARFGAP1, ARFGEF2, ARFIP1, ARHGAP1, ARHGAP12, ARHGAP21, ARHGAP24, ARHGAP29, ARHGAP32, ARHGAP35, ARHGAP5, ARHGDIA, ARHGEF11, ARHGEF12, ARHGEF17, ARHGEF18, ARHGEF2, ARHGEF6, ARID4A, ARID5B, ARK2N, ARMC10, ARMCX3, ARPC1B, ARPP19, ARRB1, ASAP1, ASAP2, ASH2L, ASMTL, ASPSCR1, ATF7IP, ATG2B, ATG9A, ATL1, ATM, ATN1, ATP11B, ATP13A3, ATP2A2, ATP2B1, ATP2B4, ATP5F1A, ATP6V0A2, ATP7A, ATP7B, ATXN2, ATXN2L, ATXN3, ATXN7L3, AVEN, AVPI1, BACC1, BAD, BAG2, BAG3, BAIAP2, BAP1, BAZ1B, BAZ2A, BCAR3, BCKDHA, BCL10, BCL2L12, BCL2L13, BCL9, BCL9L, BCLAF1, BET1, BET1L, BICC1, BICD2, BIN1, BLTP1, BMP2K, BNIP2, BNIP3L, BOD1L1, BORCS6, BPTF, BRAF, BRD3, BRD4, BRD7, BRD8, BRD9, BRPF1, BRSK1, BSG, BUD13, BYSL, C11orf58, C1orf198, C1orf52, C2CD5, C3, CAAP1, CACNB3, CAD, CADPS2, CALD1, CALM2, CALR, CALU, CAMK2D, CAMKK1, CAMKK2, CAMSAP2, CAP1, CAPN1, CAPZA1, CAPZB, CARHSP1, CARMIL1, CASC3, CAV1, CAV2, CAVIN1, CAVIN3, CBARP, CBLL2, CBX3, CBX8, CCAR2, CCDC25, CCDC6, CCDC80, CCDC85A, CCDC86, CCDC88A, CCDC9, CCM2, CCNK, CCNL2, CCNY, CCT8, CCZ1, CD151, CD248, CD2AP, CD2BP2, CD44, CD59, CD63, CD81, CDC23, CDC42BPA, CDC42EP1, CDC42EP3, CDC42EP4, CDC50B, CDCA8, CDH11, CDK11B, CDK12, CDK13, CDK14, CDK16, CDK17, CDK18, CDK2, CDS2, CDV3, CEBPB, CEBPZ, CEP152, CEP170B, CEP250, CEP43, CERT1, CETN2, CFL1, CFL2, CHAF1A, CHAF1B, CHAMP1, CHCHD3, CHD1, CHD2, CHD3, CHD4, CHERP, CHLSN, CHMP2B, CHPF2, CIC, CIRBP, CIRSR, CKAP4, CLASP1, CLASP2, CLCC1, CLDN11, CLK1, CLK3, CLN3, CLNS1A, CLTC, CMPK1, CNKSR3, CNN3, CNOT12, CNOT2, CNP, CNPY2, COBLL1, COCH, COG5, COIL, COL16A1, COPA, COPB2, COX6C, COX7A2, COXFA4, CP, CPD, CPEB4, CPNE3, CPOX, CRABP2, CRK, CRKL, CSRP1, CSTF2T, CSTF3, CTNNA1, CTNNB1, CTNNBL1, CTNND1, CTPS1, CTPS2, CTR9, CTSB, CTSG, CTSK, CTTNBP2NL, CUL4B, CYBRD1, DAAM2, DAB2, DAB2IP, DACT1, DAPK1, DARS1, DBN1, DBNL, DCAF1, DCAF6, DCBLD1, DCLK1, DCP1A, DCTN1, DCTN2, DDB2, DDX1, DDX10, DDX21, DDX41, DDX42, DDX5, DDX54, DECR1, DEK, DENND1A, DENND2B, DENND4A, DENND4C, DENND5A, DFFA, DGCR8, DHCR7, DHX8, DICER1, DIDO1, DKC1, DLC1, DLG1, DLG2, DLGAP4, DMXL1, DNAH7, DNAJB14, DNAJC1, DNAJC2, DNAJC21, DNAJC5, DNMBP, DNMT1, DNPH1, DNTTIP2, DOCK10, DOCK11, DOCK5, DOCK7, DOP1B, DPM1, DPYSL2, DPYSL3, DSP, DST, DSTN, DTNBP1, DYNC1H1, DYNC1LI1, DYNC1LI2, EAF1, ECPAS, EDC4, EEA1, EEF1A1, EEF2, EEF2K, EEPD1, EFL1, EFS, EHBP1, EHBP1L1, EHD2, EI24, EIF2A, EIF2B5, EIF2S2, EIF3A, EIF3CL, EIF4B, EIF4E2, EIF4ENIF1, EIF4G1, EIF4G2, EIF4G3, EIF4H, EIF5, EIF5AL1, EIF5B, ELF4, ELMO2, EMC4, EMD, EML3, EMSY, ENC1, ENO1, ENTR1, EP400, EPB41L1, EPB41L2, EPHA2, EPN1, EPN2, EPRS1, EPS15, EPS15L1, EPS8L2, ERBIN, ERCC5, ERCC6, EREG, ERGIC3, ERH, ERRFI1, ESF1, ESYT1, ETHE1, ETS1, EVA1A, EWSR1, EXOC1, EXOSC5, F2, F2R, FAM117B, FAM169A, FAM171A1, FAM184B, FAM234A, FAM47A, FARP1, FARSA, FBN1, FBN2, FBXO4, FCHO2, FCHSD1, FGA, FGB, FGD1, FGG, FHIP1B, FHL2, FHOD1, FILIP1L, FIP1L1, FKBP15, FLNA, FLNC, FMN2, FN1, FNBP1, FNBP1L, FNDC3A, FNDC3B, FOSL2, FOXC2, FOXF1, FOXK1, FRMD6, FRMD8, FRYL, FSCN1, FSTL1, FTH1, FTO, FTSJ3, FUNDC1, FUT8, FXR1, FXYD2, FYCO1, FYTTD1, FZD3, G3BP1, G3BP2, G6PD, GALNT7, GANAB, GAP43, GAPDH, GAPVD1, GAS2L1, GATAD2A, GBF1, GEM, GFPT1, GGT7, GIGYF1, GIGYF2, GIT1, GJA1, GLCCI1, GLI3, GLYR1, GOLGA3, GOLGA4, GOLGA5, GOLGB1, GOLIM4, GOLM2, GORASP2, GPATCH1, GPATCH2L, GPATCH8, GPN1, GPS1, GPT2, GRAMD2B, GRWD1, GSAP, GSK3A, GSK3B, GSN, GSTP1, GTF2F1, GTF3C1, GTF3C3, GTF3C4, GTSE1, H1-10, H1-3, H1-4, H1-5, H2AC20, H2AX, H2BC18, H2BC21, HACD3, HBD, HDAC1, HDAC2, HDAC3, HDAC7, HDGF, HDGFL2, HDGFL3, HDLBP, HEATR6, HECW2, HERC1, HFE, HHLA1, HIRIP3, HLA-A, HLA-B, HLA-C, HMG20A, HMGA1, HMGA2, HMGXB4, HNRNPA1, HNRNPA2B1, HNRNPA3, HNRNPAB, HNRNPC, HNRNPF, HNRNPH3, HNRNPK, HNRNPLL, HNRNPM, HNRNPU, HNRNPUL1, HNRNPUL2, HP, HRH1, HS1BP3, HSP90AA1, HSP90AB1, HSP90B1, HSPA14, HSPA2, HSPA4, HSPA5, HSPA6, HSPA9, HSPB1, HSPBP1, HSPD1, HSPG2, HTATSF1, HTT, HUWE1, IAH1, IARS1, IFI16, IFI30, IFI44L, IFNA7, IFNAR2, IGF2BP2, IGF2R, IGFBP3, IGFBP5, IGFBP7, IGSF22, IKBKG, IL1RAP, IL6, IL6ST, ILF3, IMPDH2, INO80B, INTS10, INTS12, IPO5, IQGAP1, IQSEC1, IQSEC2, IRAG1, IRF2BP1, IRF2BP2, IRF2BPL, IRS1, IRS2, ITGA4, ITGA5, ITGAV, ITGB1, ITIH2, ITIH4, ITPR3, ITPRID2, ITSN1, IWS1, JADE3, JPH2, JPT1, JSRP1, JUN, KANK1, KANK2, KCNMA1, KDM1A, KDM2B, KDM5B, KERA, KHDRBS1, KHSRP, KIAA0930, KIAA1549L, KIDINS220, KIF11, KIF18A, KIF1B, KIF21A, KIF23, KIF5C, KIRREL1, KLC1, KLC2, KLHL22, KMT2A, KMT2D, KPNA2, KPNA3, KPNA4, KRI1, KRT1, KRT10, KRT9, KTN1, LAGE3, LARP1, LARP4B, LARP6, LARP7, LAS1L, LASP1, LAYN, LBR, LCP1, LDB1, LDHB, LEMD2, LEMD3, LEO1, LGALS1, LHFPL3, LIG1, LIG3, LIMA1, LIMCH1, LMAN1, LMNA, LMNB1, LMNB2, LMO7, LPXN, LRP10, LRPAP1, LRRC37A3, LRRC47, LRRC52, LRRC8A, LRRFIP1, LRRFIP2, LRRN2, LRWD1, LTBP1, LTF, LUC7L2, LUZP1, LYN, LYST, LZTS1, MACF1, MACIR, MACROH2A1, MAD2L1BP, MADD, MAFK, MAGED2, MAN2A1, MAP1A, MAP1B, MAP1S, MAP2, MAP2K2, MAP3K20, MAP3K7, MAP3K8, MAP4, MAP4K2, MAP4K4, MAP4K5, MAP7D1, MAPK1, MAPK14, MAPK1IP1L, MAPK3, MAPKAP1, MARCKS, MARCKSL1, MATR3, MB21D2, MBD2, MCCC1, MCFD2, MCM2, MCM3, MCM8, MCMBP, MDFIC, MECP2, MED1, MED14, MED24, MEF2A, MEIS1, MELK, MEPCE, MET, METTL16, MFAP1, MFGE8, MIA3, MICALL1, MIOS, MKI67, MME, MOCS3, MON1A, MON1B, MORC2, MOV10, MPDZ, MPHOSPH8, MPO, MPRIP, MPZL1, MRE11, MRGBP, MRGPRF, MSL3, MSN, MT2A, MTA1, MTCL1, MTDH, MTFR1L, MTM1, MTMR1, MTRES1, MTSS2, MVD, MVP, MXRA5, MXRA7, MXRA8, MYBBP1A, MYCBP2, MYDGF, MYEF2, MYH10, MYH6, MYH9, MYL12B, MYL6, MYLK, MYO18A, MYO1C, MYO1E, MYO5A, MYO6, MYO9B, MYOF, MYPN, MYSM1, NAA30, NAB1, NAB2, NACA, NAF1, NAGK, NAV1, NBAS, NBN, NCAPD2, NCAPG, NCBP1, NCBP3, NCK1, NCOA3, NCOA7, NCOR1, NCOR2, NDC1, NDRG1, NDUFV3, NEBL, NEDD4, NEK1, NEK9, NEMF, NES, NEXN, NF1, NFIA, NFIC, NFIX, NHERF1, NHERF2, NHSL3, NIBAN2, NID2, NIM1K, NIPBL, NISCH, NLRP13, NME1, NME2, NMNAT1, NMT2, NOB1, NOC2L, NOL3, NOL4L, NOL8, NOP56, NOP58, NOTCH1, NPM1, NR1I3, NRBP2, NRDC, NRDE2, NRG1, NRP1, NSD3, NSUN2, NUCB1, NUCKS1, NUCLEOLIN, NUFIP2, NUMA1, NUMB, NUP153, NUP155, NUP188, NUP214, NUP50, NUP85, NUP98, OBSL1, OCIAD1, ODAD1, ODF2, OGA, OGFR, OPTN, OR5M9, OSBP, OSBPL3, OSBPL8, OSTF1, OTUB1, OTUD4, OTUD5, OXR1, OXSR1, OXTR, P4HA2, P4HB, PABIR1, PABIR2, PACS1, PACSIN3, PAFAH1B2, PAG1, PAICS, PAK1, PAK2, PALLD, PALS1, PANK2, PARD3, PARD3B, PARG, PARP1, PARP4, PARVA, PATJ, PBXIP1, PCF11, PCLO, PCM1, PCNP, PCNT, PCYT1A, PDAP1, PDCD4, PDCD5, PDCD6IP, PDE1C, PDE8A, PDGFRA, PDHA1, PDIA3, PDIA4, PDS5A, PDS5B, PEA15, PEAK1, PELP1, PEX19, PFDN4, PFDN5, PFKL, PFKP, PFN1, PGAM1, PGK1, PGM1, PGM3, PGRMC1, PGRMC2, PHACTR2, PHACTR4, PHAX, PHC3, PHF14, PHF2, PHF3, PHF6, PHF8, PHIP, PHLDB1, PHLDB2, PI4K2A, PI4K2B, PI4KA, PI4KB, PIEZO1, PIK3R1, PIMREG, PJA2, PKD2, PKM, PKN1, PKN2, PKP4, PLA2G4A, PLCB3, PLEC, PLEKHA6, PLEKHG4, PLEKHH2, PLEKHO2, PLIN3, PLOD2, PLP1, PLS3, PML, PNISR, PNKP, PNMA5, PNN, POGZ, POLD3, POLE2, POLR1F, POMGNT1, POTEH, POU2F2, PPA1, PPAN, PPFIA1, PPFIBP1, PPHLN1, PPIA, PPIB, PPIG, PPIP5K2, PPM1B, PPP1R12A, PPP1R12C, PPP1R2, PPP1R9B, PPP2R2B, PPP4R2, PPP6R3, PRAG1, PRCC, PRDX1, PRDX6, PRICKLE2, PRKAA1, PRKAB2, PRKAR1A, PRKAR2A, PRKCB, PRKCD, PRKCSH, PRKD1, PRKD2, PRKDC, PRKRA, PROS1, PRP4K, PRPF3, PRPF38A, PRPF40A, PRR12, PRRC2B, PRRC2C, PRRX1, PSAP, PSAPL1, PSD3, PSEN1, PSEN2, PSIP1, PSMA3, PSMA5, PSMB10, PSMD1, PSMD2, PSMD3, PSMD4, PTDSS1, PTGES3, PTMA, PTMS, PTPN12, PTPN13, PTPN14, PTPN4, PUM1, PUM2, PURA, PUS1, PWP1, PXN, PYCR1, PYGB, PYGO2, QSOX2, RAB11A, RAB11FIP5, RAB1B, RAB23, RAB34, RAB3B, RAB3GAP1, RAB5B, RAB8A, RABEP1, RABGAP1, RABL6, RACGAP1, RACK1, RAD23A, RAD50, RAD9A, RAI1, RAI14, RALB, RALBP1, RALGAPA1, RALGAPA2, RALGPS2, RALY, RAMAC, RANBP2, RANBP3, RAPGEF1, RAPGEF2, RAPGEF6, RAPH1, RASIP1, RASSF8, RB1, RB1CC1, RBBP6, RBL2, RBM10, RBM12, RBM12B, RBM14, RBM15, RBM15B, RBM17, RBM25, RBM27, RBM33, RBM39, RBM5, RBM7, RBMS2, RBMX, RCC1, RCN1, RCOR1, RECK, RECQL5, REEP3, REEP4, RELCH, REPS1, RER1, RERE, RETREG2, RETREG3, RFC1, RFTN1, RGPD4, RHBDF1, RIC8A, RICTOR, RIF1, RIN1, RIOK1, RIOK2, RIPK2, RIPK4, RLF, RNF113A, RNF14, RNF20, RNF4, RPAP3, RPL12, RPL13, RPL14, RPL15, RPL21, RPL22, RPL22L1, RPL23A, RPL27, RPL28, RPL3, RPL31, RPL34, RPL35, RPL37, RPL4, RPL7, RPLP0, RPLP2, RPN1, RPP30, RPRD1A, RPRD1B, RPRD2, RPS16, RPS19, RPS21, RPS27, RPS3, RPS3A, RPS6, RPS6KA3, RPS6KA4, RPS6KC1, RPTOR, RRAGC, RRAS2, RRBP1, RRP1, RRP12, RRP8, RSF1, RSL1D1, RSRC2, RTKN, RTN4, RUSC2, RYBP, S100A11, S100A13, S100A16, S100A4, S100A6, SAFB, SAFB2, SAMD4A, SAP130, SAP30BP, SART1, SASH1, SATL1, SCAF1, SCAF11, SCAF8, SCAP, SCARF2, SCFD1, SCN5A, SDAD1, SDC3, SEC13, SEC16A, SEC23IP, SEC31A, SEC61B, SELE, SENP7, SEPTIN10, SEPTIN14, SEPTIN2, SEPTIN7, SEPTIN9, SERBP1, SERINC3, SERPINA1, SERPINB1, SERPINC1, SERPINH1, SET, SETD2, SETX, SF1, SF3A1, SF3B1, SF3B2, SFSWAP, SGIP1, SH2D4A, SH3BGRL3, SH3BP5L, SH3GL1, SH3KBP1, SH3PXD2A, SHANK1, SHCBP1, SIK3, SIN3A, SIPA1, SIPA1L1, SKA3, SLC12A4, SLC12A6, SLC16A3, SLC19A3, SLC1A1, SLC1A5, SLC20A1, SLC20A2, SLC25A3, SLC25A6, SLC26A2, SLC2A1, SLC2A13, SLC35A2, SLC35A5, SLC35B2, SLC35G2, SLC38A1, SLC38A10, SLC38A12, SLC4A1AP, SLC4A7, SLC66A2, SLC7A11, SLC7A6OS, SLC9A1, SLIRP, SLITRK6, SLK, SLTM, SMARCA4, SMARCAD1, SMARCC2, SMC1A, SMC3, SMC4, SMG1, SMG7, SMG9, SMIM13, SMIM23, SMIM29, SNAP23, SNAPIN, SND1, SNIP1, SNRNP27, SNRNP70, SNTB1, SNTB2, SNW1, SNX17, SNX27, SNX9, SON, SORBS3, SOWAHC, SOX13, SP1, SP100, SP110, SPAG16, SPAG9, SPEG, SPEN, SPG21, SPHKAP, SPINDOC, SPIRE1, SPTBN1, SQSTM1, SRFBP1, SRPRA, SRRM1, SRRM2, SRRT, SRSF1, SRSF10, SRSF11, SRSF6, SRSF7, SRSF9, SSB, SSBP4, SSH3, SSR3, SSRP1, STARD13, STARD9, STBD1, STIM1, STIM2, STK10, STK26, STK3, STK39, STMN1, STOML2, STRIP1, STRN, STT3B, STUB1, STX1B, STX4, STX7, STXBP5, SUB1, SUDS3, SUGP2, SUMO1, SUN2, SUZ12, SVIL, SYBU, SYMPK, SYNE1, SYNPO, SYNPO2, SYPL2, SZRD1, TAB3, TACC2, TAF12, TAF13, TAF2, TAF7, TAGLN, TAGLN2, TAOK3, TBC1D1, TBC1D15, TBC1D22A, TBC1D23, TBC1D25, TBC1D4, TBC1D5, TBX3, TCEA1, TCEAL3, TCF4, TCOF1, TCP1, TEAD3, TERF2IP, TFAP2C, TFDP2, TFIP11, TFRC, TGOLN2, THOC1, THOC2, THOC5, THRAP3, THUMPD1, THY1, TICAM2, TIMM8A, TJAP1, TJP2, TKT, TLE3, TLE4, TLN1, TMBIM1, TMCC1, TMDD1, TMEM106B, TMEM119, TMEM154, TMEM176A, TMEM183A, TMEM214, TMEM230, TMEM43, TMEM94, TMF1, TMPO, TMSB10, TMSB4X, TMX1, TMX2, TNC, TNFRSF11B, TNIK, TNIP3, TNRC6B, TNS1, TNS2, TNS3, TOB2, TOE1, TOM1, TOMM20, TOMM70, TOP1, TOP2A, TOP2B, TOR1AIP1, TOX4, TP53, TP53BP1, TP53I11, TPD52L1, TPD52L2, TPI1, TPM2, TPM3, TPM4, TPMT, TPP1, TPR, TRA2A, TRAFD1, TRAPPC11, TRAPPC12, TRERF1, TRIM16, TRIM28, TRIM3, TRIM33, TRIO, TRIP10, TRIP12, TRPS1, TRPT1, TSC1, TSC2, TSC22D4, TTC7A, TTYH3, TUBA1A, TUBA1C, TUBB2A, TUBB4B, TVP23C, TWIST1, TXLNG, U2AF2, UBA1, UBA2, UBA52, UBAP2L, UBE2E3, UBE2M, UBE2O, UBE2V1, UBE2V2, UBE2Z, UBE4B, UBR4, UCHL1, UFD1, UHRF1, UHRF2, UIMC1, UNC13C, UNC93B1, UPF1, URI1, UROS, USF3, USO1, USP10, USP11, USP15, USP16, USP20, USP24, USP34, USP47, USP5, USP6NL, USP7, USP8, USP9X, UTP18, UTP20, UTRN, VAMP3, VAMP4, VAPA, VAPB, VASH2, VCL, VCP, VCPIP1, VDAC1, VDAC2, VDAC3, VEPH1, VIM, VIRMA, VPS13C, VPS25, VPS4B, VPS50, VPS8, VTN, WAPL, WARS1, WASHC2A, WASHC2C, WDFY3, WDHD1, WDR20, WDR26, WDR43, WDR44, WDR55, WDR59, WDR75, WDR77, WIPI2, WIZ, WNK1, WRNIP1, XPC, XPO4, XPR1, XRCC6, XRN2, XYLB, YAP1, YBX1, YIF1A, YWHAB, YWHAG, YWHAQ, YWHAZ, ZAP70, ZBTB20, ZBTB21, ZBTB38, ZBTB40, ZBTB7A, ZC3H11A, ZC3H13, ZC3H14, ZC3H18, ZC3HAV1, ZC3HC1, ZCCHC17, ZCCHC8, ZDHHC18, ZEB1, ZEB2, ZFC3H1, ZFP36L1, ZFP91, ZFR, ZFYVE1, ZFYVE19, ZHX3, ZMYM4, ZMYND8, ZNF106, ZNF148, ZNF217, ZNF318, ZNF326, ZNF333, ZNF492, ZNF512, ZNF639, ZNF687, ZNF7, ZRANB2, ZSWIM8

Column: 41598_2025_22584_MOESM2_ESM.xlsx-Supplementary_Table_S3-Unnamed_21
Genes (1761): A2M, AAAS, AADAC, AAK1, AAR2, ABCA13, ABCB5, ABCC1, ABCC4, ABCF1, ABL1, ABL2, ABLIM1, ABLIM3, ABRAXAS1, ACACA, ACAP2, ACIN1, ACLY, ACSL6, ACSS2, ACTA1, ACTB, ACTL6A, ACTN1, ACTN4, ADAM17, ADCY6, ADCY7, ADD1, ADD3, ADGRE5, ADGRL2, ADNP, AFAP1, AFDN, AFF3, AFF4, AGFG1, AHDC1, AHNAK, AHNAK2, AHSG, AJM1, AJUBA, AKAP11, AKAP12, AKAP13, AKAP17A, AKAP5, AKAP8, AKT1, ALAS2, ALB, ALDOA, ALG3, ALKBH5, ALPP, AMFR, AMPD2, ANK1, ANKIB1, ANKRD17, ANKS1A, ANLN, ANO4, ANO6, ANPEP, ANTXR1, ANXA1, ANXA11, ANXA2, ANXA5, ANXA6, ANXA7, AP1S1, AP3B1, AP3D1, APBA1, APBB1IP, APIP, APLP2, APMAP, APOA1, APOE, ARAP1, ARAP3, ARF4, ARFGAP1, ARFGEF2, ARFIP1, ARHGAP1, ARHGAP12, ARHGAP17, ARHGAP21, ARHGAP23, ARHGAP24, ARHGAP29, ARHGAP32, ARHGAP35, ARHGAP5, ARHGDIA, ARHGEF10, ARHGEF11, ARHGEF12, ARHGEF17, ARHGEF18, ARHGEF2, ARHGEF6, ARID4A, ARID5B, ARK2N, ARMC10, ARMCX3, ARPC1B, ARPP19, ARRB1, ASAP1, ASAP2, ASAP3, ASH2L, ASMTL, ASPSCR1, ATAD1, ATF7IP, ATG2B, ATG9A, ATL1, ATM, ATN1, ATP11B, ATP13A3, ATP2A2, ATP2B1, ATP2B4, ATP5F1A, ATP5IF1, ATP6V0A2, ATP7A, ATP7B, ATXN2, ATXN2L, ATXN3, ATXN7L3, AVEN, AVPI1, BACC1, BAD, BAG2, BAG3, BAG6, BAIAP2, BAP1, BAZ1B, BAZ2A, BCAR3, BCKDHA, BCL10, BCL2L12, BCL2L13, BCL9, BCL9L, BCLAF1, BET1, BET1L, BICC1, BICD2, BIN1, BLTP1, BMP2K, BNIP2, BNIP3L, BOD1L1, BOP1, BORCS6, BPTF, BRAF, BRD2, BRD3, BRD4, BRD7, BRD8, BRD9, BRPF1, BRSK1, BSG, BUD13, BYSL, C1orf198, C1orf52, C2CD5, C3, CAAP1, CACNB3, CAD, CADPS2, CALD1, CALM2, CALR, CALU, CAMK2D, CAMKK1, CAMKK2, CAMSAP2, CANX, CAP1, CAPN1, CAPZA1, CAPZB, CARHSP1, CARMIL1, CARS1, CASC3, CAST, CAV1, CAV2, CAVIN1, CAVIN3, CBARP, CBLL2, CBX3, CBX8, CC2D1A, CCAR2, CCDC25, CCDC6, CCDC80, CCDC85A, CCDC86, CCDC88A, CCDC9, CCDC92, CCM2, CCNK, CCNL2, CCNY, CCT8, CCZ1, CD151, CD248, CD2AP, CD2BP2, CD44, CD59, CD63, CD81, CDC23, CDC42BPA, CDC42EP1, CDC42EP3, CDC42EP4, CDC50B, CDCA8, CDH11, CDK11B, CDK12, CDK13, CDK14, CDK16, CDK17, CDK18, CDK2, CDS2, CDV3, CEBPB, CEBPZ, CEP152, CEP170, CEP170B, CEP250, CEP43, CERT1, CETN2, CFL1, CFL2, CHAF1A, CHAF1B, CHAMP1, CHCHD3, CHD1, CHD2, CHD3, CHD4, CHERP, CHLSN, CHMP2B, CHPF2, CIC, CIRBP, CKAP4, CLASP1, CLASP2, CLCC1, CLDN11, CLIC1, CLK1, CLK3, CLN3, CLNS1A, CLTC, CMPK1, CNKSR3, CNN3, CNOT12, CNOT2, CNP, CNPY2, COBLL1, COCH, COG5, COIL, COL16A1, COPA, COPB2, COX6C, COX7A2, COXFA4, CP, CPD, CPEB4, CPNE3, CPOX, CRABP2, CRK, CRKL, CRYBG1, CSN1S1, CSN2, CSRP1, CSTF2T, CSTF3, CTNNA1, CTNNB1, CTNNBL1, CTNND1, CTPS1, CTPS2, CTR9, CTSB, CTSG, CTSK, CTTN, CTTNBP2NL, CUL4B, CYBRD1, DAAM2, DAB2, DAB2IP, DACT1, DAPK1, DARS1, DAXX, DBN1, DBNL, DCAF1, DCAF6, DCBLD1, DCLK1, DCP1A, DCTN1, DCTN2, DDB2, DDX1, DDX10, DDX21, DDX41, DDX42, DDX5, DDX54, DECR1, DEK, DENND1A, DENND2B, DENND4A, DENND4C, DENND5A, DFFA, DGCR8, DHCR7, DHX16, DHX8, DICER1, DIDO1, DKC1, DLC1, DLG1, DLG2, DLG5, DLGAP4, DMXL1, DNAH7, DNAJB14, DNAJC1, DNAJC2, DNAJC21, DNAJC5, DNMBP, DNMT1, DNPH1, DNTTIP2, DOCK10, DOCK11, DOCK5, DOCK7, DOP1B, DPM1, DPYSL2, DPYSL3, DSP, DST, DSTN, DTNBP1, DYNC1H1, DYNC1LI1, DYNC1LI2, DYRK1B, EAF1, ECPAS, EDC4, EEA1, EEF1A1, EEF1B2, EEF1D, EEF2, EEF2K, EEPD1, EFL1, EFS, EHBP1, EHBP1L1, EHD2, EI24, EIF2A, EIF2B5, EIF2S2, EIF3A, EIF3CL, EIF4B, EIF4E2, EIF4ENIF1, EIF4G1, EIF4G2, EIF4G3, EIF4H, EIF5, EIF5AL1, EIF5B, ELANE, ELF4, ELMO2, EMC4, EMD, EML3, EMSY, ENC1, ENO1, ENTR1, EP400, EPB41L1, EPB41L2, EPHA2, EPN1, EPN2, EPRS1, EPS15, EPS15L1, EPS8L2, ERBIN, ERCC5, ERCC6, EREG, ERGIC3, ERH, ERRFI1, ESF1, ESYT1, ETHE1, ETS1, EVA1A, EWSR1, EXOC1, EXOSC5, F2, F2R, FAM117B, FAM169A, FAM171A1, FAM184B, FAM234A, FAM47A, FARP1, FARSA, FBN1, FBN2, FBXO4, FCHO2, FCHSD1, FGA, FGB, FGD1, FGG, FHIP1B, FHL2, FHOD1, FILIP1L, FIP1L1, FKBP15, FLII, FLNA, FLNC, FMN2, FN1, FNBP1, FNBP1L, FNBP4, FNDC3A, FNDC3B, FOSL2, FOXC2, FOXF1, FOXK1, FRMD6, FRMD8, FRYL, FSCN1, FSTL1, FTH1, FTO, FTSJ3, FUNDC1, FUT8, FXR1, FXYD2, FYCO1, FYTTD1, FZD3, G3BP1, G3BP2, G6PD, GALNT7, GANAB, GAP43, GAPDH, GAPVD1, GAS2L1, GATAD2A, GATAD2B, GBF1, GEM, GFPT1, GGT7, GIGYF1, GIGYF2, GIT1, GJA1, GLCCI1, GLI3, GLYR1, GNL1, GOLGA3, GOLGA4, GOLGA5, GOLGB1, GOLIM4, GOLM2, GORASP2, GPATCH1, GPATCH2L, GPATCH8, GPN1, GPS1, GPT2, GRAMD2B, GRWD1, GSAP, GSK3A, GSK3B, GSN, GSTP1, GTF2F1, GTF3C1, GTF3C3, GTF3C4, GTSE1, H1-10, H1-3, H1-4, H1-5, H2AC20, H2AX, H2BC18, H2BC21, HACD3, HBD, HDAC1, HDAC2, HDAC3, HDAC7, HDGF, HDGFL2, HDGFL3, HDLBP, HEATR6, HECW2, HERC1, HFE, HHLA1, HIRIP3, HLA-A, HLA-B, HLA-C, HLA-E, HMG20A, HMGA1, HMGA2, HMGXB4, HNRNPA1, HNRNPA2B1, HNRNPA3, HNRNPAB, HNRNPC, HNRNPCL1, HNRNPF, HNRNPH1, HNRNPH3, HNRNPK, HNRNPL, HNRNPLL, HNRNPM, HNRNPU, HNRNPUL1, HNRNPUL2, HP, HPS5, HRH1, HS1BP3, HSF1, HSP90AA1, HSP90AB1, HSP90B1, HSPA14, HSPA2, HSPA4, HSPA5, HSPA6, HSPA9, HSPB1, HSPBP1, HSPD1, HSPG2, HTATSF1, HTT, HUWE1, IAH1, IARS1, IBTK, IFI16, IFI30, IFI44L, IFNA7, IFNAR2, IGF2BP2, IGF2R, IGFBP3, IGFBP5, IGFBP7, IGSF22, IKBKG, IL1RAP, IL6, IL6ST, ILF3, IMPDH2, INO80B, INTS10, INTS12, IPO5, IQGAP1, IQSEC1, IQSEC2, IRAG1, IRF2BP1, IRF2BP2, IRF2BPL, IRS1, IRS2, ITGA4, ITGA5, ITGAV, ITGB1, ITIH2, ITIH4, ITPR3, ITPRID2, ITSN1, IWS1, JADE3, JPH2, JPT1, JSRP1, JUN, KANK1, KANK2, KCNMA1, KDM1A, KDM2B, KDM5B, KERA, KHDRBS1, KHSRP, KIAA0930, KIAA1143, KIAA1549L, KIDINS220, KIF11, KIF18A, KIF1B, KIF21A, KIF23, KIF5C, KIRREL1, KLC1, KLC2, KLHL22, KMT2A, KMT2D, KPNA2, KPNA3, KPNA4, KRI1, KRT1, KRT10, KRT9, KTN1, LAGE3, LARP1, LARP4B, LARP6, LARP7, LAS1L, LASP1, LAYN, LBR, LCP1, LDB1, LDHA, LDHB, LEMD2, LEMD3, LEO1, LGALS1, LHFPL3, LIG1, LIG3, LIMA1, LIMCH1, LMAN1, LMNA, LMNB1, LMNB2, LMO7, LPXN, LRP10, LRPAP1, LRRC37A3, LRRC47, LRRC52, LRRC8A, LRRFIP1, LRRFIP2, LRRN2, LRWD1, LSM14A, LTBP1, LTF, LUC7L2, LUZP1, LYN, LYST, LZTS1, MACF1, MACIR, MACROH2A1, MAD2L1BP, MADD, MAFK, MAGED2, MAN2A1, MAP1A, MAP1B, MAP1S, MAP2, MAP2K2, MAP3K20, MAP3K7, MAP3K8, MAP4, MAP4K2, MAP4K4, MAP4K5, MAP7D1, MAPK1, MAPK14, MAPK1IP1L, MAPK3, MAPKAP1, MARCKS, MARCKSL1, MATR3, MB21D2, MBD2, MCCC1, MCFD2, MCM2, MCM3, MCM8, MCMBP, MDC1, MDFIC, MDP1, MECP2, MED1, MED14, MED24, MEF2A, MEIS1, MELK, MEPCE, MET, METTL16, MFAP1, MFGE8, MIA3, MICALL1, MIOS, MKI67, MME, MOCS3, MON1A, MON1B, MORC2, MOV10, MPDZ, MPHOSPH8, MPO, MPRIP, MPZL1, MRE11, MRGBP, MRGPRF, MSL3, MSN, MT2A, MTA1, MTCL1, MTDH, MTFR1L, MTM1, MTMR1, MTRES1, MTSS2, MVD, MVP, MXRA5, MXRA7, MXRA8, MYBBP1A, MYCBP2, MYDGF, MYEF2, MYH10, MYH6, MYH9, MYL12B, MYL6, MYLK, MYO18A, MYO1C, MYO1E, MYO5A, MYO6, MYO9B, MYOF, MYPN, MYSM1, NAA30, NAB1, NAB2, NACA, NAF1, NAGK, NAP1L4, NAV1, NBAS, NBN, NCAPD2, NCAPG, NCBP1, NCBP3, NCK1, NCOA3, NCOA7, NCOR1, NCOR2, NDC1, NDRG1, NDUFV3, NEBL, NEDD4, NEK1, NEK9, NEMF, NES, NEXN, NF1, NFATC4, NFIA, NFIC, NFIX, NHERF1, NHERF2, NHSL3, NIBAN2, NID2, NIM1K, NIPBL, NISCH, NLRP13, NME1, NME2, NMNAT1, NMT2, NOB1, NOC2L, NOL3, NOL4L, NOL8, NOP56, NOP58, NOTCH1, NPM1, NR1I3, NRBP2, NRDC, NRDE2, NRG1, NRP1, NSD3, NSF, NSUN2, NUCB1, NUCKS1, NUCLEOLIN, NUFIP2, NUMA1, NUMB, NUP153, NUP155, NUP188, NUP214, NUP50, NUP85, NUP98, OBSL1, OCIAD1, ODAD1, ODF2, OGA, OGFR, OPTN, OR5M9, OSBP, OSBPL3, OSBPL8, OSTF1, OTUB1, OTUD4, OTUD5, OXR1, OXSR1, OXTR, P4HA2, P4HB, PABIR1, PABIR2, PACS1, PACSIN3, PAFAH1B2, PAG1, PAICS, PAK1, PAK2, PALLD, PALM2AKAP2, PALS1, PANK2, PARD3, PARD3B, PARG, PARN, PARP1, PARP4, PARVA, PATJ, PAXBP1, PAXX, PBXIP1, PCF11, PCLO, PCM1, PCNP, PCNT, PCYT1A, PDAP1, PDCD4, PDCD5, PDCD6IP, PDE1C, PDE8A, PDGFRA, PDHA1, PDIA3, PDIA4, PDS5A, PDS5B, PDXDC1, PEA15, PEAK1, PELP1, PEX19, PFDN4, PFDN5, PFKL, PFKP, PFN1, PGAM1, PGK1, PGM1, PGM3, PGRMC1, PGRMC2, PHACTR2, PHACTR4, PHAX, PHC3, PHF14, PHF2, PHF3, PHF6, PHF8, PHIP, PHLDB1, PHLDB2, PHRF1, PI4K2A, PI4K2B, PI4KA, PI4KB, PIEZO1, PIK3R1, PIMREG, PJA2, PKD2, PKM, PKN1, PKN2, PKP4, PLA2G4A, PLCB3, PLEC, PLEKHA2, PLEKHA6, PLEKHG4, PLEKHH2, PLEKHO2, PLG, PLIN3, PLOD2, PLP1, PLS3, PML, PNISR, PNKP, PNMA5, PNN, POGZ, POLD3, POLE2, POLR1F, POLR2A, POLR3E, POMGNT1, POTEH, POU2F2, PPA1, PPAN, PPFIA1, PPFIBP1, PPHLN1, PPIA, PPIB, PPIG, PPIP5K2, PPM1B, PPP1R11, PPP1R12A, PPP1R12C, PPP1R18, PPP1R2, PPP1R9B, PPP2R2B, PPP4R2, PPP6R3, PRAG1, PRCC, PRDX1, PRDX6, PRICKLE2, PRKAA1, PRKAB2, PRKAR1A, PRKAR2A, PRKAR2B, PRKCB, PRKCD, PRKCSH, PRKD1, PRKD2, PRKDC, PRKRA, PROS1, PRP4K, PRPF3, PRPF38A, PRPF40A, PRR12, PRRC2A, PRRC2B, PRRC2C, PRRX1, PSAP, PSAPL1, PSD3, PSEN1, PSEN2, PSIP1, PSMA3, PSMA5, PSMB10, PSMD1, PSMD2, PSMD3, PSMD4, PTDSS1, PTGES3, PTMA, PTMS, PTPN12, PTPN13, PTPN14, PTPN4, PTPRK, PUM1, PUM2, PURA, PUS1, PWP1, PXN, PYCR1, PYGB, PYGO2, QSOX2, RAB11A, RAB11FIP5, RAB12, RAB1B, RAB23, RAB34, RAB3B, RAB3GAP1, RAB5B, RAB8A, RABEP1, RABGAP1, RABL6, RACGAP1, RACK1, RAD23A, RAD50, RAD9A, RAI1, RAI14, RALB, RALBP1, RALGAPA1, RALGAPA2, RALGPS2, RALY, RAMAC, RANBP2, RANBP3, RAPGEF1, RAPGEF2, RAPGEF6, RAPH1, RASIP1, RASSF8, RB1, RB1CC1, RBBP6, RBL2, RBM10, RBM12, RBM12B, RBM14, RBM15, RBM15B, RBM17, RBM25, RBM27, RBM33, RBM39, RBM5, RBM7, RBMS2, RBMX, RBMY1C, RCC1, RCN1, RCOR1, RECK, RECQL5, REEP3, REEP4, RELCH, REPS1, RER1, RERE, RETREG2, RETREG3, RFC1, RFTN1, RGPD4, RHBDF1, RIC8A, RICTOR, RIF1, RIN1, RIOK1, RIOK2, RIPK2, RIPK4, RLF, RNF113A, RNF14, RNF20, RNF31, RNF4, RPAP3, RPL12, RPL13, RPL14, RPL15, RPL21, RPL22, RPL22L1, RPL23A, RPL27, RPL28, RPL3, RPL31, RPL34, RPL35, RPL37, RPL4, RPL7, RPLP0, RPLP2, RPN1, RPP30, RPRD1A, RPRD1B, RPRD2, RPS16, RPS19, RPS21, RPS27, RPS3, RPS3A, RPS6, RPS6KA3, RPS6KA4, RPS6KC1, RPTOR, RRAGC, RRAS2, RRBP1, RRP1, RRP12, RRP8, RSF1, RSL1D1, RSPH3, RSRC2, RTKN, RTN4, RUFY1, RUSC2, RYBP, S100A11, S100A13, S100A16, S100A4, S100A6, SAC3D1, SAFB, SAFB2, SAMD4A, SAP130, SAP30BP, SART1, SASH1, SATL1, SCAF1, SCAF11, SCAF8, SCAMP3, SCAP, SCARF2, SCFD1, SCN5A, SDAD1, SDC3, SEC13, SEC16A, SEC23IP, SEC31A, SEC61B, SELE, SENP7, SEPTIN10, SEPTIN14, SEPTIN2, SEPTIN7, SEPTIN9, SERBP1, SERINC3, SERPINA1, SERPINB1, SERPINC1, SERPINH1, SET, SETD2, SETX, SF1, SF3A1, SF3B1, SF3B2, SFSWAP, SGIP1, SGPP1, SH2D4A, SH3BGRL3, SH3BP5L, SH3GL1, SH3KBP1, SH3PXD2A, SHANK1, SHCBP1, SIK3, SIN3A, SIPA1, SIPA1L1, SIRT2, SKA3, SLC12A4, SLC12A6, SLC16A1, SLC16A3, SLC19A3, SLC1A1, SLC1A5, SLC20A1, SLC20A2, SLC25A3, SLC25A6, SLC26A2, SLC2A1, SLC2A13, SLC35A2, SLC35A5, SLC35B2, SLC35G2, SLC38A1, SLC38A10, SLC38A12, SLC4A1AP, SLC4A7, SLC66A2, SLC7A11, SLC7A6OS, SLC9A1, SLIRP, SLITRK6, SLK, SLTM, SMARCA4, SMARCAD1, SMARCC2, SMC1A, SMC3, SMC4, SMG1, SMG7, SMG9, SMIM13, SMIM23, SMIM29, SNAP23, SNAPIN, SND1, SNIP1, SNRNP27, SNRNP70, SNTB1, SNTB2, SNW1, SNX17, SNX27, SNX9, SON, SORBS3, SOWAHC, SOX13, SP1, SP100, SP110, SPAG16, SPAG9, SPATA31C2, SPEG, SPEN, SPG21, SPHKAP, SPINDOC, SPIRE1, SPTBN1, SQSTM1, SRFBP1, SRPRA, SRRM1, SRRM2, SRRT, SRSF1, SRSF10, SRSF11, SRSF6, SRSF7, SRSF9, SSB, SSBP1, SSBP4, SSH3, SSR3, SSRP1, STARD13, STARD9, STBD1, STIM1, STIM2, STK10, STK26, STK3, STK39, STMN1, STOML2, STRIP1, STRN, STT3B, STUB1, STX1B, STX4, STX7, STXBP5, SUB1, SUDS3, SUGP2, SUMO1, SUN2, SUPT20HL1, SURF6, SUZ12, SVIL, SYBU, SYMPK, SYNE1, SYNPO, SYNPO2, SYPL2, SZRD1, TAB3, TACC2, TAF12, TAF13, TAF15, TAF2, TAF7, TAGLN, TAGLN2, TAOK3, TBC1D1, TBC1D15, TBC1D22A, TBC1D23, TBC1D25, TBC1D4, TBC1D5, TBC1D9B, TBX3, TCEA1, TCEAL3, TCF20, TCF4, TCOF1, TCP1, TEAD3, TERF2IP, TFAP2C, TFDP2, TFIP11, TFRC, TGOLN2, THOC1, THOC2, THOC5, THRAP3, THUMPD1, THY1, TICAM2, TIMM8A, TJAP1, TJP1, TJP2, TKT, TLE3, TLE4, TLN1, TMBIM1, TMCC1, TMDD1, TMEM106B, TMEM119, TMEM154, TMEM176A, TMEM183A, TMEM214, TMEM230, TMEM43, TMEM94, TMF1, TMPO, TMSB10, TMSB4X, TMX1, TMX2, TNC, TNFRSF11B, TNIK, TNIP3, TNRC6A, TNRC6B, TNS1, TNS2, TNS3, TOB2, TOE1, TOM1, TOMM20, TOMM70, TOP1, TOP2A, TOP2B, TOR1AIP1, TOX4, TP53, TP53BP1, TP53I11, TPBG, TPD52L1, TPD52L2, TPI1, TPM2, TPM3, TPM4, TPMT, TPP1, TPR, TRA2A, TRAFD1, TRAPPC11, TRAPPC12, TRERF1, TRIM16, TRIM28, TRIM3, TRIM33, TRIO, TRIP10, TRIP12, TRPS1, TRPT1, TSC1, TSC2, TSC22D4, TTC7A, TTYH3, TUBA1A, TUBA1C, TUBB, TUBB2A, TUBB4B, TVP23C, TWIST1, TWIST2, TXLNG, U2AF2, UBA1, UBA2, UBA52, UBAP2L, UBE2E3, UBE2M, UBE2O, UBE2V1, UBE2V2, UBE2Z, UBE4B, UBR4, UCHL1, UFD1, UHRF1, UHRF2, UIMC1, UNC13C, UNC93B1, UPF1, URI1, UROS, USF3, USO1, USP10, USP11, USP15, USP16, USP20, USP24, USP34, USP47, USP5, USP6NL, USP7, USP8, USP9X, UTP18, UTP20, UTRN, VAMP3, VAMP4, VAPA, VAPB, VASH2, VCL, VCP, VCPIP1, VDAC1, VDAC2, VDAC3, VEPH1, VIM, VIRMA, VPS13C, VPS25, VPS4B, VPS50, VPS8, VTN, WAPL, WARS1, WASHC2A, WASHC2C, WDFY3, WDHD1, WDR20, WDR26, WDR43, WDR44, WDR55, WDR59, WDR75, WDR77, WIPI2, WIZ, WNK1, WRNIP1, XPC, XPO4, XPR1, XRCC6, XRN2, XYLB, YAP1, YBX1, YIF1A, YTHDC1, YWHAB, YWHAE, YWHAG, YWHAQ, YWHAZ, ZAP70, ZBTB20, ZBTB21, ZBTB38, ZBTB4, ZBTB40, ZBTB7A, ZC3H11A, ZC3H13, ZC3H14, ZC3H18, ZC3HAV1, ZC3HC1, ZCCHC17, ZCCHC8, ZDHHC18, ZEB1, ZEB2, ZFC3H1, ZFP36L1, ZFP91, ZFR, ZFYVE1, ZFYVE19, ZHX3, ZMYM4, ZMYND8, ZNF106, ZNF148, ZNF217, ZNF318, ZNF326, ZNF333, ZNF492, ZNF502, ZNF512, ZNF639, ZNF687, ZNF7, ZRANB2, ZSWIM8, ZYX
